Gene lists read by software from the paper's tables and supplementary files (Rummagene). Names were converted to human gene symbols, whatever the organism studied; row order is not kept.

Genes (1208): PMP22, ST6GALNAC3, CTSS, DMTN, SPRY1, RASSF4, CTSW, RBM47, MEOX2, ANO6, VAV1, DBI, EIF1, VKORC1L1, SH2D3C, NOTCH4, DNER, GPR174, SH3BGRL2, PIK3C2G, PIK3CD, STK39, SH2B3, KANK3, NXN, KITLG, CYTIP, DOCK9, BICC1, KCNJ2, CCL24, ITGA9, INSYN2B, ARHGAP42, AGL, SNCG, FAM78B, PTPRD, ASB18, PRDM8, IKZF1, CD226, SPP1, IFIT1, MATN2, CD96, NLRP3, PAPPA, MYL2, LPXN, MYO10, TSPAN5, ADGRA2, SLIT3, MYO19, SLC9B2, CAV1, GFRA1, THBS2, ADGRG6, SLCO2A1, LIN7A, MS4A7, KCNMA1, KAZN, PTPN22, P2RX7, KLHL13, BMP6, SERPING1, GLT8D2, XKR6, ZFHX4, ADIPOR2, A2M, ADGRV1, MDFIC, LRRC7, PDZRN4, ARHGAP10, C4BPA, BMP2K, NTM, HERC6, KIAA1217, LAMC1, IL15, ARHGAP15, PRKAA2, TLR4, GMFG, EDNRB, ADGRE5, HK2, PANK1, TAGLN, COL5A2, KLF2, RUNX3, EGFR, ANO3, SEMA6A, PRKCQ, MT-CO3, CYTH3, P2RY14, SRPX, CORIN, TTF2, IFI30, RNF10, MYPN, CCDC170, MCOLN2, ZNF385D, ABTB2, ENAH, NOX4, FBXO40, KCNQ1, KCNAB1, GRM7, ARAP2, PARP8, C3orf70, FCER1G, CADPS2, IRAG1, LOX, PRDM16, MYO1D, CYSLTR2, COL27A1, IKZF3, TMTC1, F13A1, DCN, CARD11, FGF12, VAV3, CAPN3, CDH19, FHL5, RECK, TIE1, FRAS1, MXRA8, B2M, ACSBG1, NEK4, SCRG1, METTL24, LGI1, KYNU, RGS18, STAB1, EGFL7, RUNX2, MYO18B, PICK1, MAST4, RBPJ, CD83, THSD7A, TSEN15, ATP2A2, SELENBP1, SESN3, PEX11A, CACHD1, GUCY1A2, GTF2F2, MTSS1, TIGAR, SYNPO2, INPP4A, ST6GALNAC5, PDE1C, PCDH17, CLMP, FABP5, SLC44A5, PHLDB1, CD200R1, GUCY1B1, COL14A1, FGD5, SDC2, FAP, CADM3, CYP1B1, TSPAN14, OGN, CNNM2, EMB, GGH, SOAT1, HIGD1B, SRGN, LOXL2, ABLIM1, UGGT2, APBB1IP, FBLN1, TLR6, CLCN5, SLC4A7, CD14, ARHGAP22, EPHA4, PIK3AP1, SUSD1, THEMIS2, IGSF10, SYBU, DOCK11, FAM162B, IL27RA, TTC9, NEBL, MTR, MAP1B, TM4SF1, ELOVL5, L1CAM, EPS8, SNTB1, SEMA5A, ANGPTL2, ORMDL3, CYYR1, CTNNA3, ECM1, NDNF, CACNA2D3, CPE, PPP1R14C, ARHGAP39, CCL5, ZNF536, ALDH1A2, RGS10, PLIN1, WDFY4, TKT, DENND2A, BMP5, CRYBG3, STOX2, CD48, IQGAP2, RERG, CHST9, MFGE8, SLC35F1, P2RY12, SOX18, PTGS1, TEX26, ITGA6, MAML3, KLHL32, MMP2, RGS17, PLCE1, FSTL5, NPR1, PTPRJ, LRRC39, NCALD, ADAMTS18, KCNK13, RGCC, SLC37A3, OPCML, RCAN2, EMCN, SPON2, RAC2, DUSP4, MEGF9, MOB3B, BLVRB, SOX6, CDK14, FHAD1, MICAL3, PECAM1, ZDHHC14, CD3E, BTK, TMOD2, AKNA, TFDP2, XKR4, PAPLN, TFCP2L1, ANKH, HNMT, PPP1R12A, NKIRAS1, GRIA3, BNC2, CFD, CHST11, TNFRSF21, ADGRL3, FBLN2, STK26, RNF152, SBSPON, FHIP1A, IVNS1ABP, SGIP1, CXCL2, TBX5, EGFLAM, CRIM1, TRDN, SCARB1, CADM2, UBASH3B, ACTN2, ITGA8, MYOT, SKAP1, ADAMTS12, ABLIM3, MLXIPL, PPARG, GPX1, NDE1, SYTL3, CRTC3, MEIOB, TTC7B, TSPAN18, THSD7B, NR4A3, ESRRB, BMPER, VWA1, ARHGAP29, NOTCH3, RNF128, PCOLCE, CACNB2, ARL4C, STUM, SERPINE2, SLC8A1, ROR1, LMOD1, TMEM51, DDIT4, ATG4C, FIGN, MERTK, CNP, PRKN, COL6A2, GALNT6, GPAT3, ADAMTS2, MYO1B, CDC42BPA, KIRREL1, COL1A2, SEMA3C, LRIG1, PDE7B, GRIP2, LGMN, SEPTIN6, GPC3, ARHGAP6, PALD1, FSD2, LAX1, PTK2B, CALD1, NTF3, SLC12A2, FLT1, DLG2, CST3, F8, HEYL, SFMBT2, PLPPR1, ALPK1, CD2, KLHL3, C7, NTN4, CASKIN2, DOCK1, STAT4, CNN3, CCSER1, SLC30A5, OGFRL1, ID3, DOCK3, TESK2, CMKLR2, USP13, CDH8, GNA14, RGS5, CDO1, CSPG4, STAP1, UBASH3A, SHROOM4, PPP1R3A, NR2F2, DEPDC1B, ENPEP, LNX1, ADIPOQ, ZFHX3, KANK1, MYL3, PTPRS, EPB41L4B, NEXN, LPP, MFAP5, EGFL8, IGFBP7, ABCA9, FILIP1L, PAWR, TRAT1, CD9, PPP1R14A, PDGFA, ADAMTS20, ARHGAP44, PRR16, DOCK6, CSF2RB, GRIA2, ADAMTS1, SOBP, PTPN4, ADAMTS7, TPT1, BCAM, MYRIP, EBF2, THSD4, RABGAP1L, ASB15, RRAD, PDLIM5, PC, SLC24A4, CYBRD1, SCN5A, NRXN1, ZBTB7C, KCNJ3, PDE1A, CCDC3, ATP1A4, SLC35B4, ECE1, PTH1R, FERMT3, GSN, PRELP, PDE10A, ACOX1, PLPP4, LAMB1, STAT5A, THRSP, NCOA4, MYOM3, LPIN1, ITGB7, TSPAN12, RBMS3, MAML2, MGST1, CCDC88C, IL17B, RPL23, LAPTM5, MRC2, SAMD3, ATP5IF1, FOS, SLC6A17, IL1RAP, ADGRL2, PREX1, TMEM164, ADGRD1, ELL2, ITPR1, DDR2, MYOM1, RNASE4, MT-CO2, EHD2, VIM, CDH11, PALM2AKAP2, MYOZ2, CSF1R, SLC1A3, AFDN, ARHGAP30, EBF1, WTIP, TFEC, CCND3, ABCA6, STK10, SCN9A, ESAM, COL12A1, TOX, ADGRL4, ATF7IP2, PRDX2, FEZ1, IL10RA, KLHL23, PPP2R2B, RGS7, RERGL, C8orf89, RAMP2, KCNJ8, HMCN2, NKD1, IFI6, MYBPC3, KCNQ5, IL12RB2, MSRB3, FRMD6, CD93, DPT, EFNB2, TGFB3, ERG, COX4I2, CDKN1C, C1QTNF7, LTBP1, UAP1, LRRC4C, ANK1, SIK2, EDIL3, PTGER2, CDH13, UNC93B1, C5AR1, ERBB4, C1QA, RDH16, CLEC14A, NTN1, ST6GAL1, ARAP3, NPL, IDH1, TACC2, LCP2, FMO2, SMYD1, RGMA, SH3BP5, EFEMP1, PIP5K1B, PCDH7, NLRC3, CCN1, BMPR1B, FLRT3, SIPA1L2, CDC42EP3, GALNT18, GPM6B, PREX2, AHSP, KLHL29, LTBP3, FRY, TGFBR2, SSC5D, CAVIN2, CD200, CEBPB, CD53, CD34, DNM1, PNPLA2, HBB, NES, CADM1, PLEKHO1, ZNF804B, PYGB, LGI4, CD163, IL33, RASSF9, ZC2HC1A, PTPRZ1, STIM1, NALCN, INSC, STAMBPL1, FABP4, AKT2, KDR, ALOX5, LRRTM4, MME, NHERF2, C1QC, LRRC2, TNXB, SORL1, KLB, GALNT13, EPB41, EPHX2, MMP11, NLGN1, P3H2, PDGFRB, PDCD1LG2, LEF1, ARHGAP31, PPARGC1A, IL1RAPL2, CAMK2A, PFKFB3, HYAL2, AFAP1L1, ITIH5, ELOVL6, TMEFF2, TLR2, SMAD6, GHR, OAZ1, PTDSS1, CYBB, ADAP2, ALAS2, RPL10, TYROBP, ACAA1, ZAP70, G0S2, CDH5, ZSWIM6, PEAR1, TNFAIP8, DGKB, FYB1, CLEC2B, ASAP3, DLC1, REXO2, CKM, PHACTR2, VSIG4, TBX21, GFOD2, HTRA3, TPM4, DIPK2B, CYP7B1, JAM2, KCNIP1, ADGRF5, HSPB8, CHST15, ELOVL2, CCN2, CD244, NCF4, DOCK8, PTPRC, FAM91A1, STK17A, NCF2, SEPTIN7, GUCY1A1, RASGEF1C, MMRN2, NHS, SLC7A7, TSPAN13, RGS6, GFPT2, PLXDC2, LVRN, MARCKS, GRIK3, SHE, LIPE, ST8SIA1, MAL, CCDC80, RHOH, TMEM120B, GREB1L, NKG7, COL1A1, GABARAPL2, TES, PSAT1, FARP1, TBXAS1, PPM1L, DAAM2, UBB, SYK, RGL1, NEURL1B, ADAM22, PTPRE, TENT5C, KIF21B, MAPK4, CD37, PDE2A, PLEKHH2, RASSF5, THBS4, FADS2, PTPRCAP, FRMD3, VGLL3, PRNP, PLEKHG3, CEP152, ID1, GJC1, PIK3CG, ADCY6, SLIT2, ACTA2, SRGAP1, STK4, TLE1, INPP5D, FHL2, PLXDC1, DAB1, PPIP5K2, ANKRD39, WNK2, KMO, ITIH4, ITK, LGALS12, RIMKLB, COL4A5, ARRB2, ALDH1A3, FRMD5, GLI3, RASGRP3, TLR5, EPAS1, MS4A2, PLXNC1, DSEL, SLCO5A1, COL6A1, RNF125, ATF3, NOSTRIN, PLCG2, ABCD2, GPC6, IL1RAPL1, SHANK3, TFPI2, GLI2, PACSIN2, ITGA4, CSRP1, NADK, TRABD2B, CALCRL, AIF1, CD6, ANO1, PLSCR4, PTGIS, ASPH, LSAMP, HSPA12B, SPRY2, COL6A3, GALNT16, ATP1A1, GRIK4, BLNK, CD8A, MYOF, MAGI1, SNED1, CHL1, SLC25A39, ALCAM, NFATC2, RASAL3, ACSS3, ANKRD44, BANK1, DMXL2, ADCY5, ADORA1, PTPRG, FGD2, COL6A6, MYH7B, CMTM8, SCN7A, WASF3, KLRK1, GZMA, PTPRT, ESRRG, DAB2, CHRDL1, SH3RF1, FMN1, STK17B, RIPOR3, SMAP2, FRMPD4, WDR17, SLC22A3, ANKRD33B, PRKAR2B, LDB2, DNM3, PON2, RNF207, CNN1, TNIK, ARID5A, FSTL4, NCAM2, XYLT1, GCNT3, PRR5L, RASGRP1, ME1, SEL1L3, SLC27A6, ABI2, MED12L, EEPD1, ITGA11, ANGPTL1, IRF5, IGSF11, LCK, IGFBP5, ATP2A3, ARG1, KCNAB2, GRK3, MYOCD, FAM167B, CD38, KCNT2, HTR1E, ITGAL, ENG, CST7, MCAM, MGP, FAH, MAP1A, TXK, MT-ATP6, S100A4, CYP4B1, OAZ2, GAS7, CECR2, PCSK6, OTULINL, GLIPR1, IRAG2, MYLK3, PLEKHG1, UBXN11, ITGAM, BIN2, PAQR9, ASAP2, PPP1R12B, GZMH, SLC36A1, ARHGEF18, FGD3, MYCT1, HMCN1, DST, COL15A1, TET3, GYPA, MYH11, NCR1, LRRC17, AGPAT1, GRAMD1C, SPON1, FLNA, CAV2, NET1, KCNB2, FN1, NCAM1, MT-CYB, C3, FOLR1, LHFPL6, TNFRSF11A, SPARCL1, CD247, GAPDH, FAM13C, SLC16A12, ROBO1, ARHGEF28, APOA1, TST, MMRN1, GRAMD1B, COL28A1, NEDD4L, TNS3, F11R, THEMIS, ARHGAP45, MFAP4, SERF2, ELMOD3, SORCS2, ABCA8, PLA2G7, RAB27A, MAP2, HBM, ARHGEF26, LARGE1, PLCL1, GPX3, SUSD4, PLIN4, CAT, ZEB2, DENND5B, DOCK2, CTDSPL, MSR1, NOC3L, EPB41L4A, CNTN4, LCP1, KIF21A, ADAMTS5, MAGI2, STRADB, SOX5, MID1, NTRK2, VWF, AK4, ARHGDIB, KCNIP2, SAT1, PKNOX2, PIK3R5, LPAR1, PDGFRA, RPH3AL, IFITM3, FECH, TRIM55, TIAM1, CD3D, NRP1, CD86, HPGD, CHSY3, DOCK10, MARCHF1, SLC25A17, ACER3, CORO1A, STK38L, ANKRD1, SRCIN1, LAT2, CPXM2, RUNX1, OBSCN, BCL11B, PCLO, SH3TC2, FLRT2, VEGFD, TPM1, PRKG1, ELK3, RASGRF2, ADAMTS6, KIF26B, CMKLR1, DAPP1, NRP2, TRPC3, SLAMF6, SHTN1, ARHGAP25, MARK1, CCL26, TMEM204, RETSAT, CPNE8, CPM, ITGB2, PRKCD, RAI14, BGN, PLEKHA5, EDNRA, FLNB, SASH1, NTAN1, ART4, CLEC3B, TMEM144, TP63, MRC1, ADAM15, EPHA5, ITGA2B, GIMAP4, SLC7A11, SPI1, PRKCB, MLIP, IL16, SPARC, PON3, SLC15A3, CD44, FNBP1, SULF1, KCNMB4, RASSF2, CYTH4, DPP4, ITGA1, APOE, LPL, RYR2, COL3A1, LY86, PLAAT3, FHOD3, ROBO4, PPP1R16B, LTBP4, TMEM178B, GATA6, C1QB, CNTN3, ZNF831, GRIK2, KLHL31, PLS3, LDLRAD4, ASB4, COL16A1, PRXL2A, HACD4, HCK, PTGR1, ACCSL, UNC13C, PRKD1, SLCO2B1, SLITRK6, DNAJB4, FRMD4A, SORBS1, DGAT2, OSMR, APOD, CAMK4, PLCB4, CYFIP2, NRG4, CYP27A1, ACER2, ACSL4, CAMK2D, COL5A1, MYLK, FTL, TEK, ADAM23, RIOK3, CCL14, GYG2, AKAP6, SCML4, DZIP1L, EGR1, GLDN, PPM1E, SORCS1, KLHL4, CSAD, S1PR1, COL5A3, SORT1, CRISPLD2, ALDH1A1, CRLF3, DIAPH1, ATP1B4, AGT, MAST3, CACNA1H, SGCD, LUM, RAI2, CORO2B, MT-ND4, COLEC12, FERMT2, ANTXR1, ACTG2, NGF, RALGPS2, SASH3, TNNC1, MYO1F, CLNK, CAMK2G, RPL35, NDRG4, SEPTIN11, WSB1, ACVR1C, GPR180, SHMT1, PDE7A, ADIRF, FBN1, DAGLA, SNCA, PTPRB, NCEH1, FMNL1, CLDN5, TCF7L2, BCAT1, SLC6A6, SNCAIP, ETS1, MECOM, DSTN, TMEM156, GXYLT2, PGM5, DGKG, PCDH9, ITGBL1, OMD, RUBCNL, CD84, ITGB6, PTPN13, AIG1, SOX10, SERPINF1, TNNT2, CAP2, PEPD, RARRES2, GRIA4, ATP8B4, CCBE1, ARHGEF7
Column: mmc2.xlsx-Table_S2-Table_S2_Top_150_genes_for_10_major_cell_types

Genes (207): XIAP, CHST3, GALNT10, PDK1, PTPRE, NDUFB3, MDN1, LIX1, GPX3, NOX5, USP40, XIRP2, EDEM1, PI16, MX2, SH3PXD2A, DST, SFMBT2, KLF13, MTR, GRAMD1B, CYTH3, LRP1B, ST3GAL1, SLC22A3, MT-ND3, SLC25A13, LPIN2, STAMBPL1, ANGPTL1, ENPP2, OSBPL11, MMRN2, RAPGEF3, TXNIP, ILDR2, IFI44, DHTKD1, OAS2, HSPB6, GALNT15, TMTC1, ISG15, N4BP3, ACLY, PIGK, FAM78B, NR4A2, ZNF202, ADAM15, NEO1, RSAD2, NT5DC3, SH3BGRL3, RBPMS2, PPP2R2C, ANKRD1, PLAT, SLC25A29, CMPK2, ARPP21, ATP13A3, IGFBP5, P3H1, SPECC1, SLC2A4, CEP104, EXTL3, GNLY, EMP1, PLVAP, SGK1, ADCY1, ARHGAP23, KIAA0513, SYT1, ADCY4, WDFY3, FMO1, SERPINE1, ULK2, GATAD2A, IFI6, FAM78A, MIMS2, ARID5A, BLTP3A, P2RY1, COMMD6, ETS2, SDK1, HMCN2, MTMR1, PSME4, HYAL2, GEM, TMEM126A, ASB18, NTN1, FGR, ZNRF3, FHL5, INSR, STC1, TRIB1, SCN5A, MIDEAS, HERC6, SPOCK2, PPFIBP2, PHYHD1, WIPI1, CREG1, ADGRA3, RPS9, ELOVL6, PTPN3, SNAP91, SLC19A2, C4A, WNK1, VPS13D, SLCO2A1, SAMD4A, MYOT, DLG5, PTK2, RASL12, TAL1, MSRB1, ABCD1, CLIC5, SKIL, MACF1, LPGAT1, ADCYAP1R1, ICAM2, FYCO1, ACOT4, SNX29, FAM167B, BCR, FBXO39, SLC6A6, LRRC8D, NKIRAS1, ATP11A, PALLD, PRSS23, CDH23, PLD4, PTPRJ, ACTC1, ATP5MK, RGS6, CACNA2D3, SMAD6, COX6A2, IKBIP, TIAM2, MEGF8, TP63, PBLD, COX20, LMOD2, RUBCN, DDX5, ABCG2, KLF11, IGSF10, WFDC1, ZC3H7B, FOSL2, PGM2, ME1, TNC, CSF2RB, TAOK1, ZNFX1, OXNAD1, RGS4, APOLD1, ATG4A, CLIP1, UBASH3B, SIVA1, OSMR, SLIT3, ERMP1, AGTPBP1, POSTN, LHX6, SKAP2, CYTH1, RPL26, TRMT112, WSCD2, SDC2, L1CAM, SELENBP1, TMEM42, ROCK2, SLC66A3, LUZP1, MYL1, MMP11, FN1
Column: mmc2.xlsx-Table_S3-Table_S3_Differentially_expressed_genes_in_both_bulk_RNA-seq_n_3_per_group_and_snRNA-seq

Genes (164): NEBL, MT-ND1, SLC25A4, XDH, B4GALNT3, CMYA5, GRIA1, CSRP3, ANKRD1, STYXL2, SPTB, ERBB4, ROS1, FBLN5, ATP2A2, MT-CO1, ACOT11, PPP1R14C, ASB10, ENO3, FHIP1A, BMPR1B, RNF144B, PPARGC1A, EYA4, PTGER3, PRLR, RBFOX1, PPFIA4, ESRRG, ATP1B4, PDZRN3, SCN5A, EEF1A2, MYOT, ASB4, NDST3, KRT80, MYOM3, MMP11, PLEKHA7, FHOD3, MYO19, NR4A1, ESRRB, MT-ATP6, PCDH7, PLEKHM3, ITGB6, TRMT9B, COXFA4, SOX6, ASB18, GRIA3, MT-CO3, ACTC1, TPM1, SLC44A5, MT-ND3, PPM1E, MYBPC3, TRIM55, CRYAB, KLHL32, ANKRD39, SLC25A3, TECRL, RYR2, VEGFA, PRKAA2, RNF207, WNK2, MYOZ2, CCDC112, MYH7, MT-ND5, PPM1L, ALPK2, PPP1R3A, TNNI3, FYB2, COX7A1, HSPB7, KIF26B, GABRB1, MT-CO2, CFTR, ADAMTS20, LRRTM3, BDH1, MYH7B, TCAP, CDH2, CTNNA3, RAMP1, GABRA4, TACR1, ACTN2, NLGN1, ASB15, HOMER2, PEX5L, COX4I1, ADRA1A, PPP2R2B, SAMD12, CNKSR2, KCNT2, ANK1, ARFGEF3, TLCD4, KCNJ3, TENM2, SLCO5A1, ASXL3, SPMIP11, MYL3, CASQ2, PCP4, EDIL3, ASPDH, TPT1, LRP1B, LDB3, ABTB2, CKM, FGF1, MYL2, NIM1K, DMD, DTNA, TNNC1, LRRC9, MT-CYB, UBE2B, DYNLT5, MYO18B, MYPN, TNNT2, DES, KAT2B, FABP3, LRRC7, PRR16, GATA4, MYOCD, RXFP1, UNC5D, FHL2, AKAP6, MLIP, CORIN, ABRA, OBSCN, ACTA1, TRDN, ADCY6, NR4A3, CHRM2, DOCK3, RIMS1, GAPDH, MLPH, ZNF804B
Column: mmc3.xlsx-Table_S2-Table_S2_Top_50_genes_for_5_cardiomyocyte_subsets

Genes (406): AVL9, MTHFD2L, SLC1A3, TCAP, RPL22, TRRAP, RPS11, ZFAND1, LRRC7, FRRS1, RPL7, RAB32, FABP3, CREBZF, RPL5, RPL24, GKAP1, ZBTB16, ASPDH, PEX5L, ACOX2, SLC24A3, TMTC2, ZBTB7C, ACTA1, TERB1, B3GALNT2, MT-ND1, ATP5MK, RPL10, RPL37A, MINPP1, MDH2, RPS16, RPL29, MAST2, ATP5PB, IL4R, HACL1, SERF2, UBAP2, GOT2, AGTPBP1, RPS5, HSPB1, NUDT3, DMTF1, GGH, PDK4, ATP5MC3, CRACR2A, NDUFB9, STXBP5L, DOCK5, PRICKLE2, THSD7A, FBXL13, EYA4, PLCL1, RPS15A, LRP1B, ZNF383, RPS12, CARF, CALM1, RMDN2, HSD11B1L, C1orf21, RSBN1, SGCD, SPECC1, SPINK8, HRH4, KIAA0319L, COX6A2, MT-ND5, ADAMTS20, HSPB7, TRNAU1AP, RPL27, IQCH, EXOC2, HECTD4, RPL35, PPP2R2B, GRIA1, SOD2, ZNF569, AHI1, FBXW8, KLHL3, MT-CYB, CYC1, SLC22A3, ATP5MG, METTL24, PSME4, GRK5, JAKMIP3, NAA25, OSGEPL1, NDUFA5, SNAP47, GIN1, NDFIP2, AAK1, RPL37, TINF2, ZNF862, PDE4B, LPGAT1, RPS25, HSP90AB1, CCDC146, TIAM2, RPS9, GPR176, COX4I1, MYL3, GLRA1, MT-ND2, VTCN1, PLXNA4, MACROD2, PTP4A3, DOCK3, ELP3, TRIB2, RPSA, NWD1, ATP5F1D, ESRRB, NDUFB2, EIF4A2, AQR, PPIP5K2, ZRANB3, LARP7, NDUFV2, GLRA3, ATP5F1C, GAPDH, PPP6R2, SYT14, MYO19, DRC9, FGD6, GPR161, FRZB, VSTM4, KCND3, MED13, FAM185A, OSBPL3, SEC24D, SLC35B4, MT-CO3, KIF21A, UBC, CRIP2, FAM161A, ACADVL, ARMC2, COX7C, PKNOX1, BACH2, ADAMTS6, GPAT3, GPATCH2, RPLP0, ERBB3, RPLP2, AKAP3, CDC14A, SPIDR, SYNRG, SLC9B1, ATP5PF, RPL6, MICU3, BMPR1B, HSPA8, EHBP1, BCLAF3, CORIN, RNLS, FHOD1, NR6A1, MTERF3, ENO3, RNF19A, HSP90AA1, C14orf180, USP24, PTPN23, RPS6, RPS15, COX7A1, RPS20, UQCRFS1, EEF1A2, RPS3A, RPL23, COX6B1, COX5B, HECTD2, TPT1, CCAR1, MYBPC3, PRPF3, VDAC1, CCK, TPCN2, RPS8, ITPRID2, MT-CO2, PRSS55, TPK1, RHOBTB1, CAGE1, UNC5C, RPS29, RACK1, DENND5B, LARP1B, FYB2, ADAMTS3, RPL11, ATRN, THUMPD3, CHCHD10, SRSF12, TPM1, RPS23, RGS7, RBM24, S100A1, TCF20, MAOB, RPL26, RAD52, EDIL3, MT-ATP6, SUCLG1, CYCS, ABHD18, LRRTM3, ATP5F1A, TRIM13, MT-ND3, NPNT, TP63, RPS3, PFKM, TUT4, CACNB2, PTGER3, MT-CO1, VWA8, ATR, DPP4, IDH3A, TSPAN15, CSRP3, KIAA0586, LDB3, UFSP2, RPS21, RPL7A, MARK1, B2M, XIAP, SLC25A3, ABLIM1, RPL28, TEX9, DCLRE1A, RPL15, SHPRH, MDH1, ADCY8, YBX1, ARFGEF3, RPL8, ATP5MC1, ABHD2, PDE7A, MICAL3, PRR16, EIF1, RCAN1, TOPAZ1, B4GALNT3, UQCRQ, BTG1, HS3ST5, RPL38, CATSPERT, RPL32, R3HDM2, CD74, NDRG4, TACR1, IDH2, UQCRC1, PHACTR4, EXOC5, EEF2, NDUFB8, ARHGAP17, AMMECR1, COXFA4, SDK1, GRAMD1B, RPS13, NBN, COX5A, ERBB4, SMC2, DHX57, ZNF697, UBB, YBX3, TRDN, PPM1E, DNAJC15, TNNT2, HBB, RPS28, ATP5IF1, CKM, RPL17-C18orf32, TNFSF4, TENM2, RPL34, TBX20, MYH7, GAS2, COX7B, MCF2L2, RPS18, UPF2, UQCR10, PAQR8, NSUN6, NID2, OAZ1, ROCK2, GRIK1, ATP5PO, POLR3A, ADAMTS9, EPHA7, RPL4, PPFIA2, BLTP1, FKBP5, CRYAB, TECTA, SLC44A5, WFDC1, CCDC112, ATP5ME, PAG1, P3H1, GREB1L, MID1, RPS4X, SH3BGR, ARHGEF33, DGKI, WIPI1, ACTC1, GMPR2, ORC3, SLC25A4, SVEP1, ANKAR, NLGN1, CACNA2D3, ZNF782, DES, HCLS1, MAP7D1, MT-ND4, TNNI3, OMA1, GOT1, UQCRC2, PDHA1, PPM1K, TECRL, ITGB6, EEF1G, TNNC1, ANKRD6, DCP1B, FAM78B, MYL2, WNK1, TLL2, PKIA, ADAMTS19, CDK1, KCNIP2, SPMIP11
Column: mmc3.xlsx-Table_S3-Table_S3_Metabolic-active_CM3_comparison_between_WT_and_TG

Genes (315): CCL21, KCNC1, ZDHHC14, THSD7A, BCAR3, NCALD, OSBPL6, VCAM1, LTBP1, SPTBN1, IL1R1, PTGER2, NAV3, ADGRG6, CYYR1, MAMDC2, PLAT, TFPI, KIAA1217, MAP4K3, NR4A1, MYO7A, MEIS2, PLEKHA7, COL8A1, FABP5, ADGRF5, ADIRF, TAL1, TBX1, MCTP2, MT-CO2, LHFPL2, ZEB2, AMD1, CA8, ORAI1, SLPI, NRP1, ZBTB7C, PTPRB, TOX, MEGF11, MYL2, MYLIP, ITPR1, SH3RF2, BICD1, ARFGEF3, VEGFC, CDK14, HS3ST5, PLXNA4, MOB3B, LHX6, EML1, COL6A3, OSBPL3, CLVS1, PREX2, TANC2, CYBRD1, COL1A2, BST1, TRPC6, PLCB1, PRSS23, DDIT4, PI16, TSPAN13, CCDC85A, MECOM, HTR2B, MAGI2, ENPP1, NRP2, RNF220, NPAS3, PBX1, SEMA3G, DAPK1, PTHLH, DKK2, PTPRJ, NFKBIZ, TMEM200A, SETBP1, MERTK, KIRREL3, REV1, TCF4, MMP16, CADM3, SMAD7, TIMP3, ENG, EPHB1, ETS1, DCN, PRDM16, TNIK, ARID5B, RIN2, WIPF3, ALPL, RTN1, EFNB2, KITLG, BMP6, MYO10, LAMA3, IL7, ANKRD55, SIPA1L2, CELSR1, GPM6A, TBC1D1, CHSY3, SBF2, ATP2A3, ITPRID2, PRICKLE2, LRFN5, SERPINE2, NRG1, PLEKHA6, ARL15, NEBL, EFNA5, GPRC5A, BMPR2, IGFBP7, GSN, ARHGAP20, CLIP4, LRMDA, CDON, ACVR2A, ABCA6, NTN4, SPECC1, AZIN1, CALCRL, QRFPR, ELAPOR2, SKIL, ZFPM2, FOXN3, HMCN1, CCN3, PRKD1, TLL1, SESN3, PARD6G, WNT9B, DOCK4, TSPAN18, PLD5, COL3A1, NTN1, PRICKLE1, RDH10, SERPINB7, HEY2, DMTN, LPCAT2, SNX18, SYNPR, PDE3B, LDLRAD3, GJA5, ATP8B1, RNF150, KCNB2, STMN1, RORA, SORBS2, BICC1, ACKR2, SYTL5, PIEZO2, ST8SIA4, TNNT2, SORBS1, DTX1, RASAL2, PPFIBP1, APOA1, GULP1, DPYSL3, IL17RD, CCDC3, TIPE3, ALDH1A2, NR2F1, MT-CO3, RAPGEF2, CLU, APLNR, NOX4, PELI2, TSPAN5, HRH1, KCNN2, GABRB2, CDH11, HS3ST1, ABLIM3, PHACTR2, ADIPOR2, FOXP2, ATP13A3, TNXB, RASGRP3, SCARA3, FNBP1, MPPED2, MPP7, FN1, PCSK5, TNNC1, AIF1L, ITGA1, IL33, MTSS1, PGM5, SERTM1, PARD3, GPIHBP1, PRKAG2, MCC, CDK19, FBLIM1, PLA2G4A, MT-ATP6, LRRC1, LYST, STC1, KCNN3, PTGIS, CD9, SNCAIP, SPTLC2, MYL3, CA4, IL6ST, BNC2, SERPINB10, RGCC, FCER1A, FBLN2, SEMA3A, PDGFD, RFTN1, LNX1, ZNF521, CHRM2, MTR, KDR, CCDC141, LYVE1, PAWR, CHP2, ACKR1, FLT4, LDB2, GPX3, SMAD6, BTNL9, NOD1, MDGA2, CD36, JAG2, CLDN5, ATP2B2, KCNMA1, TC2N, SGIP1, PRKG1, LMCD1, COL23A1, ENTPD1, NAALADL2, SMOC1, ADCY1, PALMD, RIMKLB, PPARG, RANBP6, PTPRT, PID1, SULF1, MMRN1, SEMA3D, SOX5, NAALAD2, MYOF, PDGFC, PLCG2, SLCO2A1, PLVAP, DACH1, CPXM2, NR2F2, RELN, BCR, TMEM245, APBB2, IGFBP2, TMEM52, EPAS1, ITGB4, RNF144B, UTRN, HEY1
Column: mmc4.xlsx-Table_S2-Table_S2_Top_50_genes_for_7_endothelial_cell_subsets

Paper: PMC11166884 (part 1 of 2)
